Paper: PMC11733818
Source: Rummagene, which extracts columns of genes from supplementary tables. Genes are given as human symbols even where the study used another organism, and not in the table's order.

Column: mmc1.docx-1-S1
Genes (14): RPS13 RPS15 RPS16 RPS17 RPS18 RPS19 RPS20 RPS21 RPS23 RPS24 RPS25 RPS26 RPS27 RPS5
